Gene lists read by software from the paper's tables and supplementary files (Rummagene). Names were converted to human gene symbols, whatever the organism studied; row order is not kept.

Genes (6): S100A2 S100A4 S100A6 S100A7 S100B S100P
Column: cmar-17-713.nxml-Table_1-S100_Proteins_Pathological_Subtypes

Paper: PMC11956737
